Gene lists read by software from the paper's tables and supplementary files (Rummagene). Names were converted to human gene symbols, whatever the organism studied; row order is not kept.

Genes (205): ABCA2, ABCB8, ABHD15, ADA2, ADCY5, AGAP3, ANGEL1, ANKRD13B, ANTKMT, APOA4, ARHGEF10L, ARSH, ARSL, ASCC3, ASIC3, ATP10A, AXIN1, B3GALT6, BAHCC1, BAIAP3, BANP, BPIFB2, BPIFB3, BPIFB6, BRSK1, C1QTNF6, C1orf167, CA5A, CACNA1C, CACNG4, CARD10, CARD9, CCDC154, CCDC78, CD99, CDHR2, CHTF18, CIITA, CILP2, CIZ1, CLDN20, CLEC5A, CLPTM1L, COCH, COL18A1, COL6A1, CPD, CRYGN, CSNK1E, CTIF, CUX1, CUX2, DENND4C, DGKB, DIAPH3, DNLZ, DPYD, DTWD2, DYSF, ELFN1, EMILIN2, EPB41L4A, EPHA7, EPHA8, ESPNL, EXD3, FAM53B, FASTK, FBXW5, FOXC2, FOXL1, FRMD5, FSTL4, FUT7, FYCO1, G2E3, GIMAP8, GIT1, GNB1L, GNG13, GPC5, GPSM1, GRIK2, GRIK3, GRK6, HDHD5, HMX1, HS6ST1, HTRA3, HYCC1, ICAM3, ICAM5, IFT122, INTS1, IPO11, IQCE, ITGA9, KCNC4, KIFC3, KIR3DL1, LCNL1, LCORL, LPIN2, LY6K, LYPD2, MAT1A, MCRIP2, METRN, MGAM, MMP15, MMRN2, MPC2, MRAP, MXRA5, MYBBP1A, MYO15A, MYO18B, MYO19, N4BP2, NCAM2, NEURL1, NKD2, NUBP1, NUP210, OR2AK2, OR4P4, OR5AS1, OR5D14, OR5J2, OR5M11, OR5M3, OR9A4, P2RY8, PARP10, PBX4, PCDH20, PCDHA5, PLEC, PLXNA1, PML, PNPLA4, POLN, POPDC3, PPP1R3G, PRDM1, PRKX, RAI14, RALGPS1, RBPMS2, RGS14, RIN3, RNF44, S100A9, SCFD1, SCN5A, SDF4, SELPLG, SEMA3F, SEMA7A, SH3PXD2A, SH3TC1, SHISAL1, SI, SIK3, SLC12A7, SLC19A1, SLC4A2, SLC6A17, SLC6A18, SLC6A19, SLURP1, SNAPC4, SNX29, SPNS2, SSTR3, STOML1, SYTL3, TBL1X, TBX10, TERT, TIAM2, TNFRSF18, TP53I13, TRA, TRPM2, TSPAN9, TSSK6, TTLL10, TTYH3, TVP23A, TXNRD2, UNKL, URB1, VASH1, WDR90, XG, YJEFN3, ZBED1, ZBTB49, ZCCHC7, ZFPM1, ZGLP1, ZNF34, ZNF469, ZNF7
Column: 1471-2164-14-131-S1.xlsx-Table_S4-Unnamed_7
Caption: In total, **1**  Additional file 1: Table S1 The detailed features of CNVRs on autosomes identified in this study. Table S2. The detailed features of CNVRs on on the X chromosome identified in this study. Table S3. Information of the 17 CNVRs to be validated by qPCR and the primers used for qPCR. Table S4. Genes covered by or overlapped with CNVRs, their orthologs in human genome and comparison with genes included in Human Database of Genomic Variants (DGV). Table S5. Ontology (GO) analyses of genes in CNVRs detected in this study. Table S6. Pathway analyses of genes in CNVRs detected in this study. Table S7. QTLs harbored within or overlapped with identified CNVRs across the bovine genome. Table S8. Ratios of total CNVR length on a chromosome to the chromosomal length. Table S9. Genome coordinates of CNVRs converted in BTAU4.0 bovine genome assembly  Click here for file

Genes (366): ABCA2, ABCB8, ABCC4, ABHD15, ADA2, ADCY5, ADGRE2, AGAP3, AGTRAP, AKAP7, AKR1C3, ALKBH5, ANGEL1, ANKRD13B, ANOS1, ANTKMT, AP2A2, AP4S1, APOA1, APOA4, APOC3, ARHGEF10L, ARL4D, ARSH, ARSL, ARVCF, ASCC3, ASIC3, ATP10A, AXIN1, B3GALT6, BAIAP2, BAIAP3, BANP, BBLN, BPIFB2, BPIFB3, BPIFB6, BRSK1, BTNL2, C1QTNF6, C1orf167, C8G, CA5A, CACNA1C, CACNG4, CARD10, CARD9, CCDC154, CCDC78, CD7, CD99, CDHR2, CDK5, CEBPE, CEP131, CFAP410, CHCHD6, CHTF18, CIAO3, CIITA, CILP2, CIZ1, CLCN7, CLDN20, CLEC5A, CLIC3, CLPTM1L, CMA1, COCH, COG4, COL11A1, COL18A1, COL6A1, COMT, CPD, CRHR2, CRYGN, CSNK1E, CTIF, CTSG, CUX1, CUX2, CYP11B1, DBH, DCAF6, DENND4C, DGKB, DIAPH3, DNLZ, DPYD, DRC7, DRG2, DTWD2, DYSF, ELFN1, EMILIN2, ENTR1, EPB41L4A, EPHA7, EPHA8, ESPNL, EXD3, F12, FAM53B, FASTK, FBXL16, FBXW5, FCSK, FIGLA, FOXC2, FOXL1, FRMD5, FSTL4, FSTL5, FUT7, FYCO1, G2E3, GASK1B, GATAD2A, GBP2, GBP5, GBP7, GIMAP5, GIMAP7, GIMAP8, GIT1, GNAT1, GNB1L, GNG13, GNPTG, GPC5, GPSM1, GRIK2, GRIK3, GRK6, GZMH, H1-8, HAGHL, HAVCR1, HDHD5, HIGD1A, HLA-DQA2, HLA-DQB1, HMX1, HS6ST1, HTRA3, HYCC1, ICAM3, ICAM5, IFT122, INKA2, INTS1, IPO11, IQCE, ITGA9, ITPK1, KATNB1, KCNC4, KIFC3, LCN12, LCN2, LCNL1, LCORL, LHPP, LMTK1, LOXL1, LPIN2, LY6D, LY6K, LYNX1, LYPD2, LYRM4, MAD1L1, MAFK, MAGEB5, MAGEB6, MAT1A, MCRIP2, MED22, METRN, MFNG, MGAM, MIS18A, MMP15, MMRN2, MPC2, MPRIP, MRAP, MRPL28, MSLN, MXRA5, MYBBP1A, MYO15A, MYO18B, N4BP2, NCAM2, NCAN, NDUFV1, NEURL1, NGEF, NKD1, NKD2, NLGN4Y, NOXA1, NR2C2AP, NSG1, NUBP1, NUDT8, NUP210, OLFM1, OR1J4, OR2A2, OR2AJ1, OR2AK2, OR2L3, OR2T33, OR4P4, OR51G2, OR52N2, OR52N5, OR5AS1, OR5D14, OR5D18, OR5J2, OR5M11, OR5M3, OR5M9, OR5T2, OR6C1, OR6C3, OR6C4, OR6C74, OR7E24, OR8J1, OR8K1, OR8K5, OR9A4, OR9G4, P2RY8, PACSIN2, PARP10, PARVB, PAXX, PBX4, PCBP3, PCDHA5, PCDHA6, PCDHA7, PFKL, PFN3, PGAP6, PLA2G5, PLAAT3, PLEC, PLXNA1, PML, PMPCA, PNPLA4, POLN, POPDC3, PPP1R3G, PRDM1, PRKX, PTGDS, PUDP, RAC2, RAI14, RALGPS1, RAVER1, RBPMS2, RGS14, RHO, RHOH, RIN3, RNF44, RPUSD1, S100A12, S100A9, SARDH, SCFD1, SCN4A, SCN5A, SDF4, SEC14L1, SECTM1, SELPLG, SEMA3F, SEMA7A, SERPINE2, SETMAR, SFTPD, SH3PXD2A, SH3TC1, SHISAL1, SI, SIK3, SLC12A7, SLC19A1, SLC25A15, SLC34A1, SLC3A2, SLC4A2, SLC6A17, SLC6A18, SLC6A19, SLC7A5, SLC7A8, SLURP1, SNAPC4, SNCG, SPNS2, STOML1, STRN3, STS, SURF6, SYTL3, TAAR6, TAB1, TAS2R38, TBL1Y, TBX10, TERT, TFB1M, THEM6, TIAM2, TMEM150B, TMEM184A, TMPRSS2, TMUB1, TNFRSF18, TNFRSF4, TP53I13, TRPM2, TSPAN9, TSR3, TSSK6, TTC38, TTC9C, TTLL10, TTYH3, TVP23A, TXNRD2, TYK2, UBD, UBE2D3, UBE2I, UBL4A, UNKL, UQCC4, URB1, VASH1, VPS13B, WDR90, WIPI1, XG, YJEFN3, ZBED1, ZBTB49, ZCCHC7, ZFPM1, ZGLP1, ZNF34, ZNF469, ZNF7, ZRANB1
Column: 1471-2164-14-131-S1.xlsx-Table_S4-Unnamed_10

Genes (374): ABCA2, ABCB8, ABCC4, ABHD15, ADA2, ADCY5, ADGRE2, AGAP3, AGTRAP, AKAP7, AKR1C3, ALKBH5, ANGEL1, ANKRD13B, ANOS1, ANTKMT, AP2A2, AP4S1, APOA1, APOA4, APOC3, ARHGEF10L, ARL4D, ARSH, ARSL, ARVCF, ASCC3, ASIC3, ATP10A, AXIN1, B3GALT6, BAHCC1, BAIAP2, BAIAP3, BANP, BBLN, BPIFB2, BPIFB3, BPIFB6, BRSK1, BTNL2, C1QTNF6, C1orf167, C8G, CA5A, CACNA1C, CACNG4, CARD10, CARD9, CCDC154, CCDC78, CD7, CD99, CDHR2, CDK5, CEBPE, CFAP410, CHCHD6, CHTF18, CIAO3, CIITA, CILP2, CIZ1, CLCN7, CLDN20, CLEC5A, CLIC3, CLPTM1L, CMA1, COCH, COG4, COL11A1, COL18A1, COL6A1, COMT, CPD, CRHR2, CRYGN, CSNK1E, CTIF, CTSG, CUX1, CUX2, CYP11B1, DBH, DCAF6, DENND4C, DGKB, DIAPH3, DNLZ, DPYD, DRC7, DRG2, DTWD2, DYSF, ELFN1, EMILIN2, ENTR1, EPB41L4A, EPHA7, EPHA8, ESPNL, EXD3, F12, FAM53B, FASTK, FBXL16, FBXW5, FCSK, FDX2, FIGLA, FOXC2, FOXL1, FRMD5, FSTL4, FSTL5, FUT7, FYCO1, G2E3, GASK1B, GATAD2A, GBP2, GBP5, GBP7, GIMAP5, GIMAP7, GIMAP8, GIT1, GNAT1, GNB1L, GNG13, GNPTG, GPC5, GPSM1, GRIK2, GRIK3, GRK6, GZMH, H1-8, HAGHL, HAVCR1, HDHD5, HIGD1A, HLA-DQA2, HLA-DQB1, HMX1, HS6ST1, HTRA3, HYCC1, ICAM3, ICAM5, IFT122, INKA2, INTS1, IPO11, IQCE, ITGA9, ITPK1, KATNB1, KCNC4, KIFC3, LCN12, LCN2, LCNL1, LCORL, LHPP, LMTK1, LOXL1, LPIN2, LY6D, LY6K, LYNX1, LYPD2, LYRM4, MAD1L1, MAFK, MAGEB5, MAGEB6, MAT1A, MCRIP2, MED22, METRN, MFNG, MGAM, MIS18A, MMP15, MMRN2, MPC2, MPRIP, MRAP, MRPL28, MSLN, MXRA5, MYBBP1A, MYO15A, MYO18B, MYO19, N4BP2, NCAM2, NCAN, NCOR2, NDUFV1, NEURL1, NGEF, NKD1, NKD2, NLGN4Y, NOXA1, NR2C2AP, NSG1, NUBP1, NUDT8, NUP210, OLFM1, OR1J4, OR2A2, OR2AJ1, OR2AK2, OR2L3, OR2T33, OR4P4, OR51G2, OR52N2, OR52N5, OR5AS1, OR5D14, OR5D18, OR5J2, OR5M11, OR5M3, OR5M9, OR5T2, OR6C1, OR6C3, OR6C4, OR6C74, OR7E24, OR8J1, OR8K1, OR8K3, OR8K5, OR9A4, OR9G4, P2RY8, PACSIN2, PARP10, PARVB, PAXX, PBX4, PCBP3, PCDH20, PCDHA5, PCDHA6, PCDHA7, PFKL, PFN3, PGAP6, PLA2G5, PLAAT3, PLEC, PLXNA1, PML, PMPCA, PNPLA4, POLN, POPDC3, PPP1R3G, PRDM1, PRKX, PTGDS, PUDP, RAC2, RAI14, RALGPS1, RAVER1, RBPMS2, RGS14, RHO, RHOH, RIN3, RNF44, RPUSD1, S100A12, S100A9, SARDH, SCFD1, SCN4A, SCN5A, SDF4, SEC14L1, SECTM1, SELPLG, SEMA3F, SEMA7A, SERPINE2, SETMAR, SFTPD, SH3PXD2A, SH3TC1, SHISAL1, SI, SIK3, SLC12A7, SLC19A1, SLC25A15, SLC34A1, SLC3A2, SLC4A2, SLC6A17, SLC6A18, SLC6A19, SLC7A5, SLC7A8, SLURP1, SNAPC4, SNCG, SPNS2, SSTR3, STOML1, STRN3, STS, SURF6, SYTL3, TAAR6, TAB1, TAS2R38, TBL1Y, TBX10, TERT, TFB1M, THEM6, TIAM2, TMEM150B, TMEM184A, TMPRSS2, TMUB1, TNFRSF18, TNFRSF4, TP53I13, TPTE, TRPM2, TSPAN9, TSR3, TSSK6, TTC38, TTC9C, TTLL10, TTYH3, TVP23A, TXNRD2, TYK2, UBD, UBE2D3, UBE2I, UBL4A, UNKL, UQCC4, URB1, VASH1, VPS13B, WDR90, WIPI1, XG, YJEFN3, ZBED1, ZBTB49, ZCCHC7, ZFPM1, ZGLP1, ZNF34, ZNF469, ZNF7, ZNHIT3, ZRANB1
Column: 1471-2164-14-131-S1.xlsx-Table_S4-Unnamed_11

Paper: PMC3639935
